Paper: PMC11643433
Source: Rummagene, which extracts columns of genes from supplementary tables. Genes are given as human symbols even where the study used another organism, and not in the table's order.

Column: materials-17-06022.nxml-Table_5-SampleLabel
Genes (11): PLAC8 C9 C6 SUPT20H C4A BBS9 C7 C12orf57 C3 C2 C5
